Paper: PMC9459094 (part 3 of 4)
Source: Rummagene, which extracts columns of genes from supplementary tables. Genes are given as human symbols even where the study used another organism, and not in the table's order.

Column: Table1.XLSX-Supplementary_Table_6-Unnamed_21
Caption: Click here for additional data file
Genes (1184): A1CF, AAK1, ABAT, ABCA1, ABCC9, ABI2, ACE2, ACTR1A, ACTR3, ACVR1C, ACVR2A, ACVR2B, ADAMTS3, ADCY2, ADCY9, ADD3, ADIPOR2, AEBP2, AFF1, AFF3, AFF4, AGAP1, AGFG1, AGO2, AHNAK, AKT2, AMBRA1, AMFR, AMOTL2, ANGEL2, ANGPTL3, ANK3, ANKH, ANKRD28, ANKRD52, ANLN, ANO5, ANO6, ANP32B, AP1S2, AP5M1, APAF1, APLP2, APOO, ARGLU1, ARHGAP19, ARHGAP20, ARHGAP26, ARHGAP6, ARHGDIA, ARHGEF1, ARHGEF17, ARHGEF3, ARID4A, ARID4B, ARID5B, ARIH1, ARIH2, ARL14EPL, ARL2BP, ARL3, ARL5A, ARL6IP6, ARRDC3, ASAP1, ASF1A, ASH1L, ASXL3, ATAD2B, ATF7IP, ATL2, ATMIN, ATP11B, ATP11C, ATP2A2, ATP6V0A2, ATXN1, ATXN1L, AUTS2, AVL9, B3GNT2, BACH2, BAG5, BAG6, BAP1, BASP1, BAZ2B, BBX, BCL11B, BCL2, BCL9, BCLAF3, BDP1, BHLHE41, BICC1, BICD2, BLTP3A, BMI1, BNC2, BPNT2, BPTF, BRMS1L, BRWD1, BRWD3, BTF3L4, C11orf87, C2orf68, C6orf120, C6orf62, CAB39, CACHD1, CACNA1C, CACNA2D1, CACUL1, CADM1, CALHM1, CALU, CAMK2D, CAMSAP2, CAND1, CASD1, CASK, CASKIN1, CASR, CASTOR2, CASZ1, CBL, CBX4, CBX5, CBX8, CCDC117, CCDC177, CCDC186, CCDC82, CCNA2, CCNJ, CCNJL, CCNT2, CCNYL1, CCSER1, CDC27, CDC42EP3, CDC73, CDH11, CDH20, CDH6, CDH7, CDK12, CDK13, CDK16, CDK17, CDK19, CDK2, CDKN1B, CDR2, CDR2L, CDX4, CDYL, CDYL2, CEBPD, CECR2, CELF1, CELF2, CEP350, CEP41, CEP85L, CEP97, CERS6, CERT1, CFAP97, CFL2, CGGBP1, CHD1, CHD2, CHD9, CHMP5, CHN2, CHRDL1, CHST2, CHST9, CHSY1, CHSY3, CILK1, CITED2, CKAP4, CKLF, CLASP1, CLASP2, CLIC4, CLIP1, CLIP2, CLOCK, CNEP1R1, CNKSR3, CNN3, CNNM2, CNOT4, CNOT6, CNOT7, CNST, CNTFR, CNTN4, COL4A3, COL9A3, COMMD3-BMI1, COPS2, COPS8, CORO1C, CPED1, CPT1A, CREB1, CREB5, CRKL, CRTAP, CSMD3, CSNK1G3, CSRNP3, CTBP2, CTDSPL2, CTNND2, CUL4A, CUL5, CYP1B1, CYRIB, CYTH1, CYTH3, DACH1, DACT1, DAG1, DCAF17, DCAF5, DCAF7, DCBLD2, DCDC2, DCUN1D1, DCUN1D3, DDIT4, DDX3X, DDX3Y, DENND2C, DENND5A, DENND5B, DESI1, DFFA, DGKA, DGKH, DHX36, DHX9, DIRAS2, DIXDC1, DLC1, DLGAP2, DMD, DMRT2, DNAJB14, DNAJB5, DNAJB9, DNAJC18, DNAJC3, DNAJC5, DNMT3A, DNMT3B, DOCK4, DOT1L, DPY19L1, DR1, DTNA, DUSP1, DUSP7, DYRK2, DZIP1, E2F3, EED, EFNA1, EFNA5, EFNB2, EGLN1, EGR3, EIF2B5, EIF2S1, EIF3J, EIF4E, EIF4E3, EIF5B, ELAVL2, ELAVL4, ELF2, ELK3, ELK4, ELL, ELL2, ELMOD2, ELOC, EMB, ENDOD1, ENSA, EP300, EPS8, ERBB4, ERC1, ERG, ERGIC2, ERI1, ERLIN1, ERN1, ERRFI1, ESRP1, ESRRG, ETF1, ETS1, ETS2, ETV5, EVI5, EXOC6B, FAM107B, FAM168B, FAM219A, FAM241A, FAM81A, FAM8A1, FARP1, FAT3, FBXL16, FBXL17, FBXO22, FBXO30, FBXO33, FBXW11, FBXW2, FBXW7, FERMT2, FEZ2, FGD1, FGF10, FGF12, FGF18, FHOD1, FIGN, FLI1, FLII, FLT1, FMR1, FN1, FNBP4, FNDC3B, FOSL2, FOXF1, FOXF2, FOXG1, FOXK1, FOXN2, FOXP1, FREM2, FRMD4A, FRMD4B, FRMD5, FRMD6, FRS2, FSAF1, FSCN1, FSTL1, FSTL4, FUBP1, FUBP3, FUT4, FXR1, FXR2, FYN, G6PC1, GAB1, GABBR2, GABPA, GABRB3, GAD2, GAL3ST1, GALNT2, GAN, GARRE1, GATA2, GATA4, GATAD2B, GBX2, GDF6, GDI2, GDNF, GFI1, GIGYF1, GIT2, GJC1, GLCCI1, GLG1, GLI3, GLIPR2, GLIS2, GM2A, GMFB, GNA13, GNAI3, GNAQ, GNPDA1, GOLGA1, GOLGA7, GOLIM4, GOLM2, GOSR2, GPATCH8, GPC6, GPM6A, GPR107, GPR146, GPR158, GPR173, GPR27, GPR63, GPRIN3, GRAP2, GREB1L, GREM2, GRID2, GRIN2A, GRIP1, GRK5, GSE1, GTF2E1, GUCY1A1, GXYLT1, HAPSTR1, HAS2, HCCS, HCFC2, HCN1, HDAC4, HDHD2, HECW2, HEG1, HIC2, HIPK1, HIPK2, HIPK3, HIVEP3, HLF, HMBOX1, HMGB3, HNF1B, HNRNPD, HNRNPH1, HNRNPK, HNRNPU, HOOK1, HOXA5, HS2ST1, HS3ST1, HS3ST3A1, HSPA13, HSPA9, HSPE1-MOB4, HYCC1, IAH1, IDS, IER5, IFIT5, IGF2R, IGSF3, IKBKB, IL6ST, IMMP2L, ING2, INHBA, INPP4A, INTS6L, INTS8, IPO8, IQCJ-SCHIP1, IQSEC2, IRS1, ITM2B, ITPR1, ITSN1, JADE3, JAG2, JAKMIP2, JAKMIP3, JAZF1, JCAD, JKAMP, JMY, JUN, KANK1, KANK2, KATNAL1, KBTBD6, KBTBD8, KCMF1, KCNB1, KCND2, KCND3, KCNJ15, KCNK12, KCNQ4, KCTD15, KCTD16, KDM1B, KDM3B, KDM7A, KDR, KHDRBS1, KIAA0040, KIF13A, KIF26B, KLF10, KLF12, KLF13, KLF3, KLF4, KLF6, KLF9, KLHL14, KLHL3, KMT2C, KMT2E, KMT5B, KRAS, KRR1, KRT80, KSR1, LAMC1, LARP1B, LATS2, LBR, LCA5, LCOR, LEMD3, LEPROTL1, LFNG, LHFPL6, LHX9, LIMK1, LIN7B, LMAN1, LMO4, LMO7, LOX, LPAR1, LPIN1, LPIN2, LRIG1, LRP1, LRP1B, LRP4, LRRC8A, LRRTM3, LYPLA2, LYSMD3, MAF, MAFG, MAP1B, MAP2, MAP3K1, MAP3K5, MAP4K3, MAP4K4, MAPK1IP1L, MAPRE1, MARCKS, MARF1, MATCAP2, MATR3, MBD5, MBLAC2, MBNL1, MBNL3, MBOAT2, MCC, MCFD2, MED1, MED13, MED6, MEF2D, MEX3B, MEX3D, MFAP5, MFHAS1, MGA, MGAT2, MIB1, MIEF1, MIER3, MINDY2, MLEC, MLLT3, MMD, MMD2, MMP16, MOB4, MOCS1, MOSMO, MOSPD2, MPRIP, MRPS25, MRTFB, MSL2, MSN, MTF2, MTFR1, MTSS2, MXD3, MXD4, MXI1, MYB, MYCN, MYLK, MYO9A, MYPN, MYT1, MYZAP, N4BP2, NAB1, NACC2, NANOS1, NAPB, NBR1, NCAM1, NCMAP, NCOA2, NCOA3, NCOA7, NCOR2, NCS1, NDN, NDNF, NDST1, NECTIN1, NECTIN4, NEDD1, NEDD4L, NEGR1, NEK10, NEK9, NEO1, NFASC, NFIA, NFIB, NFIC, NFYA, NGEF, NIP7, NIPBL, NKAP, NKD1, NLGN4X, NOG, NOTCH1, NOVA1, NOVA2, NPC1, NPNT, NPTX1, NR2C2, NR3C1, NR5A2, NRBF2, NRBP1, NREP, NRG1, NRIP1, NRP2, NTF3, NTPCR, NUDT3, NUDT4, NUFIP2, NUMB, NUP153, NUP35, NXPH1, NYAP1, OCLN, ONECUT2, ORMDL3, OSBPL11, OSMR, OSR1, OSTM1, OTUD4, OXR1, PAG1, PAIP2, PAK3, PAK5, PAK6, PALM2AKAP2, PALS1, PAM, PAN3, PAPLN, PAPOLG, PAQR3, PAQR5, PARD3B, PARD6B, PBX3, PCDH19, PCDH8, PCLAF, PCMTD1, PCNP, PCNX1, PCSK2, PCSK5, PDE7B, PDIK1L, PDPK1, PDS5B, PEAK1, PEDS1, PEDS1-UBE2V1, PFDN4, PFN2, PHACTR3, PHB2, PHF12, PHF21A, PHF21B, PHF6, PHLDB1, PHTF2, PI4K2B, PI4KB, PIGM, PIK3CA, PIK3CB, PIKFYVE, PIN1, PIP4K2A, PIP4K2B, PISD, PITPNM3, PKD1, PKIA, PKP1, PLCG1, PLCL1, PLCXD3, PLEKHA6, PLEKHM3, PLK2, PLPP3, PLPP6, PLPPR1, PLPPR4, PLS3, PLXNA2, PLXNA4, PLXNC1, PMAIP1, PMPCB, POGLUT2, POLK, POLR1F, POU6F1, PPFIA1, PPFIBP1, PPM1F, PPP1CB, PPP1R10, PPP1R12B, PPP1R18, PPP1R9A, PPP1R9B, PPP2CA, PPP2R2C, PPP2R5C, PPP2R5E, PPP4R2, PPP6C, PPP6R3, PRDM1, PRDM16, PRKAB1, PRKACB, PRKAR1A, PRKAR2B, PRKCA, PRKG1, PRMT7, PROX1, PRPF38B, PRRG4, PSAT1, PSIP1, PSME4, PSPH, PTAR1, PTBP1, PTCH1, PTCHD3, PTDSS1, PTEN, PTGDR, PTHLH, PTP4A1, PTPN11, PTPN12, PTPN13, PTPN14, PTPN21, PUM2, QKI, R3HDM2, RAB11FIP2, RAB18, RAB21, RAB23, RAB37, RAB3B, RAB4A, RAB7A, RAB8B, RABEP1, RAC1, RALGPS2, RANBP10, RANBP9, RAP1B, RAP2C, RAPGEF1, RAPGEF2, RASA2, RASSF8, RBBP8, RBFOX1, RBFOX2, RBFOX3, RBM12B, RBM20, RBM26, RDH10, RECK, REEP1, REL, RELCH, RELN, REV1, RFX7, RGL1, RHOA, RHOT1, RIC1, RIMKLB, RIMS2, RIMS3, RIPK2, RLF, RLIM, RND3, RNF11, RNF169, RNF2, RNF24, RNF38, ROBO2, ROCK2, RPE, RPRD1A, RPS6KA2, RPS6KA3, RPS6KB1, RSPRY1, RSRC2, RTF1, RUNX1T1, RUSC2, S100PBP, SAMD8, SAR1B, SBF1, SBSPON, SCAMP1, SCD, SCHIP1, SCN1A, SCN2A, SCN3B, SCN5A, SCN8A, SCOC, SCRT2, SDC2, SDK2, SEC23A, SEC24A, SEC31B, SEC61A2, SECISBP2L, SELENOK, SEMA3F, SEMA6D, SENP5, SEPHS1, SERINC1, SERPINC1, SERPINI1, SESN1, SESN3, SETD7, SETD9, SFXN1, SGCE, SGIP1, SH3GL1, SH3PXD2A, SHC1, SHROOM2, SHROOM4, SIAH1, SIK2, SIN3A, SINHCAF, SIRAL1, SIX1, SIX3, SLC14A1, SLC16A10, SLC16A2, SLC1A2, SLC23A2, SLC24A4, SLC2A14, SLC2A3, SLC30A10, SLC30A5, SLC31A1, SLC35E2B, SLC35F4, SLC38A2, SLC38A4, SLC39A14, SLC4A4, SLC4A7, SLC5A3, SLC6A1, SLC6A11, SLC6A17, SLC6A6, SLF2, SLIT2, SLITRK1, SLK, SMAD2, SMAD7, SMAD9, SMARCAD1, SMARCD1, SMG8, SMIM5, SMURF1, SMURF2, SNAI2, SNAP25, SNAPC1, SNTB2, SNX30, SOAT1, SOCS6, SORT1, SOX1, SOX2, SOX5, SOX6, SP1, SPAG9, SPART, SPAST, SPATA2, SPATS2L, SPRED1, SPRYD4, SPTSSA, SRF, SRGAP1, SRP72, SRRM4, SRSF1, SRSF10, SRSF2, SSR3, ST3GAL2, ST6GALNAC5, ST8SIA3, STARD13, STRN, STRN3, STX1A, STXBP6, STYX, SUGT1, SULF1, SURF4, SUZ12, SWAP70, SYDE1, SYNCRIP, SYNJ1, SYNJ2BP, SYS1, SYT1, SYVN1, TAF12, TAF1D, TAF4, TAFA5, TAOK1, TAOK3, TARDBP, TBC1D12, TBC1D22B, TBCEL, TBK1, TBL1XR1, TBP, TBX5, TCAIM, TCF4, TEAD1, TEC, TENM1, TENT4B, TENT5C, TFAP2A, THAP1, THRA, THRB, THSD7A, TIAL1, TIGD2, TIMP2, TJP1, TLCD5, TLL2, TLN1, TLN2, TMCC1, TMEFF2, TMEM14A, TMEM164, TMEM17, TMEM170A, TMEM170B, TMEM178A, TMEM229B, TMEM237, TMEM245, TMEM33, TMOD3, TMPPE, TMX4, TOB1, TOGARAM1, TOR1AIP1, TP53INP1, TP73, TPCN1, TRAPPC14, TRAPPC8, TRHDE, TRIM2, TRIM33, TRIM44, TRIM62, TRIM71, TRIO, TRMT10B, TRMT9B, TRPM3, TRPV3, TSC22D1, TSC22D2, TTC33, TTC5, TUBB, TUBB3, TXLNG, UBA6, UBE2B, UBE2D1, UBE2I, UBE2J1, UBE2R2, UBE2V1, UBE2W, UBN2, UBQLN1, UBXN7, UGCG, ULK2, UNC119B, USF3, USH1G, USH2A, USP25, USP27X, USP31, USP46, USP47, USP6NL, VASH1, VASH2, VAT1L, VCPIP1, VEGFA, VLDLR, VTI1A, VTI1B, WAPL, WASF1, WASF3, WBP1L, WDFY2, WDFY3, WDR12, WDR45B, WDR82, WDR91, WHAMM, WIPF1, WIPF3, WNK3, WWC3, XIAP, XKR4, XKR6, XKR8, YME1L1, YOD1, YPEL2, YWHAB, YWHAG, YWHAQ, ZBTB12, ZBTB16, ZBTB20, ZBTB35, ZBTB38, ZBTB5, ZBTB7C, ZBTB8A, ZBTB8B, ZC3H12C, ZC3H15, ZC3H4, ZC3H6, ZCCHC14, ZCCHC24, ZDHHC17, ZDHHC18, ZEB1, ZEB2, ZFAND5, ZFAND6, ZFHX4, ZFPM2, ZFX, ZIC3, ZMAT3, ZMYM4, ZNF148, ZNF217, ZNF236, ZNF280C, ZNF281, ZNF292, ZNF362, ZNF365, ZNF395, ZNF423, ZNF516, ZNF532, ZNF652, ZNF662, ZNF697, ZNF711, ZNF771, ZSWIM4, ZYG11B

Column: Table1.XLSX-Supplementary_Table_6-Unnamed_22
Caption: Click here for additional data file
Genes (1245): A1CF, AAK1, ABI2, ABRA, ACACA, ACADSB, ACTC1, ACVR1C, ACVR2B, ADAMTS3, ADCY2, ADCY9, ADD3, ADGRL2, ADH1B, ADIPOQ, ADIPOR2, ADRB2, AFF3, AFF4, AGFG1, AK9, AKAP7, ALDH1A1, ALDH1A3, ALG2, ALPI, AMACR, AMBRA1, AMFR, AMOTL2, ANGEL2, ANK3, ANKRD28, ANKRD33B, ANKRD34B, ANKRD40, ANKRD44, ANLN, ANO5, AP1AR, AP1M1, AP1S2, APLP2, APOO, ARFGEF3, ARGLU1, ARHGAP19, ARHGAP20, ARHGAP6, ARHGEF17, ARHGEF3, ARID4B, ARIH1, ARIH2, ARL15, ARL2BP, ARL5A, ARL6IP6, ARMCX5-GPRASP2, ARPP21, ASAP1, ASB13, ASF1A, ASH1L, ASPH, ASXL1, ASXL3, ATAD2B, ATAT1, ATF7IP, ATL2, ATMIN, ATP11A, ATP11C, ATP5F1B, ATP6V0A2, ATXN1, AVPR1A, B3GLCT, B3GNT2, B4GALT6, B4GAT1, BAG5, BAG6, BAP1, BASP1, BBS12, BCL11B, BCLAF3, BDKRB2, BDP1, BHLHE41, BICC1, BLCAP, BLOC1S6, BLTP3A, BNC2, BORCS7, BPTF, BPY2, BPY2B, BPY2C, BRWD3, BTBD18, BTF3L4, BUB1B-PAK6, C11orf87, C15orf40, C19orf12, C21orf91, C22orf39, C2orf15, C2orf68, C2orf72, C4orf46, C5orf24, C6orf120, C6orf62, CA3, CA5B, CAB39, CACUL1, CADM1, CADM2, CALCR, CALHM1, CALHM5, CALN1, CALU, CAMSAP2, CASK, CASP2, CASR, CASZ1, CATSPERT, CBL, CBX4, CCDC144A, CCDC177, CCDC186, CCDC62, CCDC82, CCNE2, CCNJ, CCNYL1, CCSAP, CCSER1, CD58, CDC27, CDC73, CDH11, CDH20, CDH6, CDHR1, CDK1, CDK12, CDK15, CDK17, CDK2, CDR2, CDYL, CDYL2, CEBPD, CECR2, CELF1, CEP350, CEP41, CEP85L, CEP97, CERS6, CERT1, CFAP97, CFL2, CFLAR, CGGBP1, CHD2, CHM, CHMP5, CHN2, CHRDL1, CHRM2, CHRNA6, CHST2, CHST9, CHSY1, CILK1, CKAP4, CKLF, CLASP1, CLASP2, CLCC1, CLCF1, CLDND1, CLIC4, CLIP1, CLIP2, CLOCK, CLVS2, CNDP2, CNEP1R1, CNKSR3, CNN3, CNOT6, CNOT6L, CNOT9, CNST, CNTD1, CNTFR, CNTN1, CNTN4, COG6, COL4A3, COL9A2, COPS2, COPS8, CORO1C, CPEB3, CPED1, CPPED1, CPXCR1, CREB5, CREBBP, CREG1, CRH, CRHBP, CRKL, CRTAP, CRYZ, CSMD3, CSNK1G3, CSRNP3, CSTF3, CTDSPL2, CTNNA3, CTNND2, CUX1, CYP11B1, CYP1B1, CYTH1, CYTH3, DACH1, DARS1, DCAF17, DCAF5, DCBLD2, DCT, DCUN1D5, DCX, DDIT4L, DDX1, DDX3Y, DENND1B, DENND5A, DENND5B, DESI1, DGKA, DGKE, DGKH, DIRAS2, DIXDC1, DLC1, DMRT2, DNA2, DNAI7, DNAJB14, DNAJB5, DNAJB6, DNAJB9, DNAJC10, DNAJC18, DNAJC3, DNMT3A, DNMT3B, DOCK4, DPH6, DPY19L1, DPY19L3, DR1, DSG1, DTNA, DUSP1, DYRK2, DZIP1, EDEM3, EDNRA, EFHC2, EFNA1, EFNB2, EGLN1, EGLN3, EHD1, EIF2B5, EIF2S1, EIF4E2, EIF5A2, EIF5B, ELAVL2, ELAVL4, ELK3, ELK4, ELL, ELL2, ELMOD1, ELMOD2, ELOC, ENAH, ENO4, ENOX2, ENTPD5, EP300, EPHA5, EPM2AIP1, EPS8, ERG, ERI1, ERICH4, ERRFI1, ESM1, ESRRG, ETS1, ETV5, EVI5, EXD2, EXOG, EXOSC3, F2RL2, FAM107B, FAM169A, FAM217B, FAM227A, FAM227B, FAM3B, FAM78B, FAM81A, FAM8A1, FAR2, FARP1, FASTKD3, FAT3, FBXL16, FBXO22, FBXO30, FBXO33, FBXW11, FBXW7, FCAR, FERMT2, FEZ2, FGD1, FGF9, FHIP2A, FHL1, FHOD1, FIGN, FIGNL2, FLI1, FLII, FLT4, FMR1, FN1, FNDC3B, FOXF1, FOXG1, FOXN2, FRMD4A, FRMD4B, FRMD6, FRS2, FSCN1, FSD1L, FSIP1, FSTL1, FUBP1, FUBP3, FUNDC1, FUT4, FUT9, FXR2, FYN, GAB1, GABBR2, GABPA, GABRA6, GABRB3, GARRE1, GAS2L3, GATA2, GATA4, GEM, GFI1, GIGYF1, GIN1, GIT2, GJC1, GLCCI1, GLI3, GLIS2, GLRX3, GLS, GMFB, GNAI3, GNAQ, GOLGA1, GOLGA6C, GOLGA7, GOLM2, GOSR2, GPATCH2L, GPATCH8, GPC6, GPM6A, GPR158, GPR173, GPR180, GPR63, GPR85, GPRASP2, GPX6, GPX8, GRAP2, GREM2, GRIP1, GSKIP, GSTA4, GTF2E1, GTF3C4, GTPBP10, GUCY1A1, GXYLT1, HAPSTR1, HBS1L, HDAC9, HDHD2, HECTD2, HEG1, HIF1AN, HIPK1, HIPK2, HIPK3, HLA-DPA1, HLF, HMBOX1, HMGB3, HMOX1, HNF1B, HNRNPD, HNRNPH2, HNRNPH3, HNRNPU, HOOK1, HOOK3, HOXA5, HPF1, HPS5, HS2ST1, HS3ST1, HS3ST3A1, HS6ST2, HSPA13, HTR2A, HYCC2, IER5, IFIT5, IGF2R, IGSF10, IGSF3, IKBKB, IKZF2, IL24, IMMP2L, ING2, ING5, INPP4A, INSM2, INTS8, IPMK, IPO7, IPO8, IQCJ-SCHIP1, IQSEC1, IRS2, ITGA1, ITPR1, ITPRID2, ITSN1, JADE3, JAKMIP2, JAZF1, JCAD, JKAMP, JMY, JUN, KANK1, KANK2, KAT2B, KBTBD11, KBTBD6, KCND2, KCNK2, KCNMB1, KCNQ3, KCTD15, KCTD8, KDM7A, KDR, KDSR, KHDRBS1, KIF11, KIF13A, KIF14, KLF10, KLF4, KLF6, KLHL14, KLHL29, KLHL3, KLHL31, KLK7, KLRF1, KMT2C, KPNA4, KRT80, KYNU, LAMC1, LARP1B, LATS1, LATS2, LBR, LCA5, LCOR, LCORL, LDB3, LEPR, LETM2, LFNG, LGSN, LHFPL6, LIN28B, LIN7A, LMAN1, LMO7, LONRF2, LOX, LPAR1, LPIN1, LRAT, LRIG1, LRP1, LRP1B, LRP4, LRRC34, LRRC58, LRRC8A, LRRTM3, LSM11, LSM8, LY75, LYRM2, MAGEC2, MAMDC2, MAP1LC3B, MAP2, MAP2K5, MAP3K1, MAP4K3, MAP4K4, MAP4K5, MAPK1IP1L, MAPK7, MAPRE1, MARCKS, MARF1, MATR3, MBNL2, MBNL3, MBOAT2, MCFD2, MDM4, MED13, MED6, MEGF10, MEX3B, MEX3D, MFAP5, MGA, MGAT2, MIB1, MIEF1, MIER3, MINDY2, MKLN1, MLLT10, MMD, MMD2, MMGT1, MMS22L, MON2, MOSMO, MOSPD2, MPDZ, MPP4, MPRIP, MRPS35, MSANTD2, MSL2, MSN, MSR1, MSTN, MTAP, MTCP1, MTF2, MTFR1, MTMR6, MTMR9, MTSS2, MUL1, MXD3, MXD4, MYB, MYCN, MYEOV, MYT1, MYZAP, N4BP2, NAA16, NAA50, NAB1, NALCN, NANOS1, NAP1L5, NAPB, NBR1, NCAM1, NCBP3, NCK2, NCOA2, NCOA3, NCOA4, NCOA7, NCOR2, NCS1, NDN, NDNF, NECTIN1, NECTIN4, NEDD1, NEGR1, NEK9, NEO1, NFASC, NFIA, NFIB, NFYA, NGEF, NIN, NIP7, NLGN4X, NLRP11, NOAZFP, NOC3L, NOG, NOL12, NOTCH1, NOVA1, NOVA2, NPAP1, NPC1, NPM1, NPNT, NPR3, NPTX1, NR2C1, NR2C2, NR3C1, NR5A2, NRBP1, NRG1, NRK, NRXN1, NSD2, NSMCE3, NTF3, NTRK2, NUDT4, NUFIP2, NUP153, NUP160, NYAP1, OCLN, ONECUT2, OPRM1, ORMDL3, OSBPL11, OSR1, OSTM1, OTUD4, OTUD6B, OXR1, PABIR3, PAG1, PAIP2, PAK3, PAK5, PAK6, PALM2AKAP2, PALS1, PAN3, PAPOLA, PARD3B, PARD6B, PARG, PAX6, PCDH19, PCDH7, PCLAF, PCMTD1, PCNP, PCNX1, PCSK2, PDIK1L, PDLIM5, PDPK1, PDS5B, PEDS1-UBE2V1, PENK, PGM2L1, PHACTR2, PHACTR3, PHC3, PHEX, PHF21A, PHF21B, PHF6, PHLDB1, PHTF2, PI15, PI4K2B, PI4KB, PICALM, PIGM, PIK3CA, PIK3CB, PIKFYVE, PIM2, PIN1, PIP4K2B, PITPNM3, PJA2, PKD1, PKIA, PLCG1, PLCL1, PLEKHA8, PLEKHM3, PLK2, PLOD2, PLPP3, PLPPR1, PLPPR4, PLS3, PLXNA4, PLXNC1, PM20D2, PMAIP1, PMM1, PNISR, POGLUT2, POLK, PPARA, PPFIA1, PPHLN1, PPM1B, PPM1E, PPM1F, PPP1CB, PPP1R10, PPP1R12B, PPP1R18, PPP1R8, PPP1R9A, PPP1R9B, PPP2CA, PPP2R1B, PPP2R2C, PPP2R5E, PPP4R2, PPWD1, PRDM1, PRDM16, PRKAA2, PRKACB, PRKAR1A, PRKAR2B, PRKG1, PRKN, PROK2, PRPF38A, PRRC2C, PRRG4, PRTG, PSAT1, PSIP1, PSMF1, PSPH, PSTPIP2, PTAR1, PTBP1, PTBP3, PTGER2, PTHLH, PTPN12, PTPN13, PTPN14, PTPN21, PTPN22, PTPRZ1, PTS, PUM2, QKI, RAB11FIP2, RAB21, RAB30, RAB33B, RAB8B, RABIF, RAC1, RAD18, RALB, RALGPS2, RANBP10, RANBP9, RAP1B, RAP2C, RAPGEF2, RASA2, RASGEF1B, RASSF6, RASSF8, RBBP4, RBFA, RBFOX1, RBFOX2, RBFOX3, RBL1, RBM12B, RBM26, RBM46, RBM48, RBM8A, RBMXL2, RBSN, RCN1, RDH10, RDX, RECK, REEP1, REL, RELCH, RELN, RET, REV3L, RFC3, RFTN2, RFX7, RGL1, RHOA, RHOT1, RIC1, RIF1, RIMKLB, RIMS2, RIPK2, RLF, RNASEL, RND3, RNF169, RNF180, RNF19A, RNF2, RNF38, RNF5, RNGTT, RO60, ROBO2, ROCK2, RPL22L1, RPL36A-HNRNPH2, RPRD1A, RPS6KA3, RPS6KB1, RRAS2, RRP15, RSPRY1, RSRC2, RSU1, RTF1, RTKN2, RUFY2, RUNX1T1, RUSC2, RWDD2A, S100PBP, SANBR, SASH1, SBF1, SBSPON, SCAI, SCAMP1, SCD, SCHIP1, SCN5A, SCN8A, SCN9A, SCOC, SCRT2, SDC2, SEC23A, SEC24A, SECISBP2L, SELENOK, SEMA3F, SEMA6D, SEPHS1, SERF2, SERINC1, SERPINI1, SESN1, SESN3, SFXN1, SGCE, SGIP1, SGPP1, SH3GL1, SH3PXD2A, SH3TC2, SHC4, SHCBP1, SHISA2, SHOC1, SHOX2, SHROOM2, SHROOM4, SIKE1, SIRAL1, SIRPA, SIRT1, SIX1, SIX3, SLAIN1, SLC14A1, SLC15A2, SLC15A5, SLC16A1, SLC16A2, SLC16A7, SLC17A4, SLC1A2, SLC23A2, SLC24A4, SLC25A24, SLC25A27, SLC25A30, SLC25A36, SLC30A7, SLC35A2, SLC35B4, SLC35E2B, SLC35F4, SLC38A2, SLC39A14, SLC39A8, SLC4A4, SLC4A7, SLC5A3, SLC6A1, SLC6A11, SLC6A15, SLC6A17, SLF2, SLIT2, SLITRK1, SLITRK4, SLK, SLTM, SMAD5, SMARCAD1, SMARCD1, SMPX, SNAI2, SNAP25, SNAPC1, SNRPB2, SNTB2, SNX13, SNX16, SNX30, SOCS6, SOD2, SOWAHC, SOX1, SOX2, SPAG9, SPART, SPIDR, SPTSSA, SRF, SRGAP1, SRI, SRP72, SRSF1, SSH2, SSR3, ST3GAL5, STAC, STAM, STAM2, STARD13, STK4, STON2, STRADB, STRN, STX16, STX17, STXBP6, STYX, SUB1, SULF1, SUPT20H, SUSD5, SUZ12, SWAP70, SYDE1, SYNC, SYNCRIP, SYNJ1, SYT1, SYVN1, TAB3, TADA2B, TAF12, TAF3, TAF4, TAF5L, TAF9B, TAOK1, TAP2, TARDBP, TBC1D12, TBC1D22B, TBCA, TBCK, TBK1, TBL1XR1, TBX18, TBX22, TBX5, TC2N, TCAIM, TENM1, TENT4B, TENT5D, TERF1, TFAP2A, TFPI, TGFBR3, THAP1, THAP2, THAP5, THRB, THSD7A, TIAL1, TIFA, TIGAR, TIMP2, TJAP1, TJP1, TLCD5, TLL2, TLN1, TLN2, TM4SF18, TM7SF3, TMA16, TMBIM4, TMCC1, TMED4, TMEFF2, TMEM123, TMEM135, TMEM14A, TMEM164, TMEM167A, TMEM17, TMEM170A, TMEM170B, TMEM229B, TMEM245, TMEM26, TMEM33, TMEM38B, TMEM43, TMOD3, TMX1, TMX4, TNFRSF11B, TNFSF8, TOB1, TOGARAM1, TOR1AIP2, TP53INP1, TP73, TPCN1, TPD52L1, TRAM1L1, TRAPPC8, TRAT1, TREM1, TRHDE, TRIM2, TRIM23, TRIM33, TRIM71, TRMT9B, TRPC3, TRPV3, TSC22D1, TSC22D2, TSLIG2, TSSK1B, TSTD3P, TTC21B, TTC33, TTC5, TUBB, TUBB3, TXLNG, UBA6, UBAC2, UBE2D1, UBE2I, UBE2R2, UBE2V1, UBE2W, UBN2, UBQLN1, UBXN8, UCHL5, UFSP2, UGCG, ULK2, UNC80, USF3, USP18, USP25, USP27X, USP43, USP47, USP6NL, UTP25, UTY, UXS1, VASH1, VASH2, VAT1L, VEGFA, VLDLR, VPS13A, VTI1A, WAPL, WASF1, WASF3, WDR45B, WDR82, WDR91, WIPF1, WNT16, WSB1, WWC3, WWP2, XG, XKR4, XKR6, XKR8, XRN2, YAP1, YOD1, YPEL1, YPEL2, YTHDF3, YWHAB, YWHAG, ZBTB10, ZBTB20, ZBTB35, ZBTB38, ZBTB5, ZBTB8A, ZC3H12B, ZC3H4, ZC3H6, ZCCHC24, ZDBF2, ZDHHC15, ZDHHC17, ZDHHC21, ZEB1, ZEB2, ZFAND6, ZFHX4, ZFPM2, ZFR, ZFTA, ZFX, ZFY, ZKSCAN8, ZMAT3, ZMYM4, ZNF181, ZNF217, ZNF224, ZNF260, ZNF274, ZNF292, ZNF302, ZNF326, ZNF365, ZNF366, ZNF516, ZNF532, ZNF550, ZNF555, ZNF557, ZNF566, ZNF568, ZNF605, ZNF652, ZNF674, ZNF678, ZNF692, ZNF697, ZNF711, ZNF831, ZSWIM4, ZYG11B

Column: Table1.XLSX-Supplementary_Table_6-Unnamed_25
Caption: Click here for additional data file
Genes (1291): ABCA5, ABCB1, ABHD3, ABI1, ACAT2, ACE, ACOT1, ACOT2, ACSL3, ACSL5, ACTR3, ACTR6, ACTR8, ACVR2A, ADAM22, ADAMTS17, ADAMTS18, ADAMTS19, ADCY9, ADCYAP1, ADGRF5, ADGRG2, ADGRL4, ADIPOQ, ADNP, ADSS2, AEBP2, AFDN, AFF4, AFG2A, AFTPH, AGAP1, AGBL2, AGFG1, AHSA1, AKAP6, AKIRIN1, ALDH1L2, ALG10B, AMN1, AMOTL1, AMPH, ANAPC4, ANGEL1, ANGPT1, ANGPTL1, ANKFY1, ANKRD11, ANKRD34C, ANKRD40, ANKRD42, ANKRD45, ANKS1B, ANKS4B, ANKS6, ANO5, ANO6, ANOS1, ANP32E, AP1AR, AP5M1, APC, APPBP2, AQR, ARAP2, ARB2A, ARF6, ARFGAP3, ARFGEF2, ARHGAP20, ARHGAP21, ARHGAP23, ARHGAP24, ARHGAP6, ARHGEF10L, ARHGEF35, ARHGEF38, ARID2, ARID4A, ARK2N, ARL13B, ARMC1, ARMC8, ARMCX5, ARNT2, ARX, ASAH2B, ATAD1, ATAD2, ATAD5, ATF2, ATF7IP, ATG2B, ATOSA, ATP6V1B2, ATP6V1C1, ATP8A1, ATP8B1, ATP8B4, ATPSCKMT, ATXN7L3B, AUH, AUTS2, AZI2, AZIN1, B3GALT1, B3GNT2, B4GAT1, BAG4, BAHCC1, BAZ2B, BBS9, BCL11A, BCL6, BCL9, BCLAF3, BEND6, BHLHE22, BLOC1S2, BMP10, BMP3, BMPER, BNC2, BOC, BRD1, BRD3, BRIX1, BRWD1, BRWD3, BTAF1, BTBD3, BTRC, C18orf21, C18orf54, C19orf12, C1QL3, C1orf21, C21orf91, C4orf46, C5orf24, C6orf120, C6orf136, C8orf34, C9orf72, C9orf78, CA8, CACNA1I, CACNA2D1, CACNB4, CALCA, CALHM5, CAMK4, CAMSAP1, CAMSAP2, CAND1, CAPRIN1, CAPS2, CASP10, CASP7, CAV2, CBFB, CBLL1, CBLN2, CBR4, CBX1, CCDC102B, CCDC112, CCDC117, CCDC120, CCDC141, CCDC186, CCDC32, CCDC47, CCDC6, CCDC62, CCER1, CCN3, CCNG2, CCNJ, CCNQ, CCR9, CD46, CD47, CD55, CDC50A, CDH11, CDH2, CDK1, CDK17, CDK5R1, CDKL2, CDRT4, CDV3, CDYL2, CELF2, CENPI, CEP192, CEP41, CEP70, CFAP43, CFAP47, CFL2, CFLAR, CHAMP1, CHEK1, CHIC1, CHMP2B, CHSY1, CIAO2A, CIART, CIRBP, CKS2, CLCN4, CLEC12B, CLEC4A, CLEC4C, CLEC4E, CLOCK, CLSTN1, CLVS1, CLVS2, CMPK2, CNOT1, CNOT2, CNPY3, CNR1, CNTN1, CNTN4, CNTNAP5, COL19A1, COL1A1, COL21A1, COL4A1, COL5A1, COLEC12, COQ10B, COX7A2L, CPEB2, CPM, CPNE3, CPNE4, CPSF6, CR2, CRADD, CREB1, CREB5, CREBRF, CREBZF, CRIPTO, CRNKL1, CRYZ, CSNK1D, CTSL, CTTNBP2NL, CUL3, CXADR, CXCL10, CXCL2, CXXC4, CXorf58, CYB561, CYB5A, CYCS, CYLD, CYP19A1, CYP1A1, DACT1, DAPK1, DARS1, DCAF10, DCBLD2, DCLK1, DCP1B, DCUN1D4, DDX31, DEF8, DEFB134, DENND1B, DENND4A, DENND4C, DENND5B, DEPDC1, DGKH, DHX38, DIAPH2, DIO2, DIP2B, DIPK1C, DLAT, DLD, DLEU7, DLG2, DLGAP4, DLX5, DMC1, DMRT3, DNAH12, DNAJB14, DNAJB4, DNAJC13, DNAJC22, DNAJC24, DNM1L, DNPEP, DOCK10, DOCK4, DOK6, DPH6, DPPA4, DSC3, DSEL, DSTN, DTD1, DTL, DUSP16, DYNC1LI1, DYNC2H1, DYRK1A, DYRK2, DYRK3, DZANK1, EBF1, EBF2, ECM2, EDIL3, EFHC1, EFNB1, EFR3A, EFR3B, EGFLAM, EGR3, EIF1, EIF1AX, EIF2A, EIF2AK4, EIF2B1, EIF4E, ELK4, ELL2, ELMOD1, ELMOD2, ELOVL4, EMB, EML4, ENAH, ENOPH1, ENPP4, EOLA1, EPB41L5, EPCAM, EPHA5, EPHA6, EPS8L2, EPSTI1, ERBB3, ERG28, ERICH3, ERLEC1, ERMN, ERP44, ESF1, ESRRG, ESYT2, ETV1, EVI5, EVX1, EXOC1, EXOC8, EXPH5, EYA4, EYS, FAM110C, FAM135B, FAM167A, FAM184A, FAM199X, FAM217B, FAM227A, FAM3C, FAM43A, FAS, FAT3, FAXC, FBXO11, FBXO45, FBXW2, FBXW7, FEM1B, FEM1C, FERMT2, FGF12, FGF4, FGFR2, FKBP14, FKRP, FKTN, FLI1, FLVCR1, FMN1, FMNL2, FMR1, FOXF1, FOXJ3, FOXN2, FOXN3, FOXO3, FREM2, FRMPD4, FRY, FSTL5, FUBP3, FUCA2, FUT8, FUT9, GABPA, GABRA1, GABRA4, GABRB2, GABRB3, GAD2, GALNT4, GATAD1, GATM, GBP5, GCLM, GCOM1, GDF6, GIGYF2, GIPC2, GJA5, GJB3, GJC1, GLI3, GLUD1, GNPDA2, GOLGA7, GOLGA8A, GOLGA8B, GOLGA8J, GOLGA8M, GOLGA8O, GORAB, GPBP1, GPC6, GPM6A, GPN3, GPR107, GPR137C, GPR173, GPR180, GPR22, GPR63, GPSM2, GRHL1, GRHL3, GRIA2, GRID1, GRIK2, GRIK3, GRIN2A, GRM3, GRM4, GTF2A1, GUCA1B, GUCY1B1, GUF1, H2BC21, HAUS2, HAUS6, HCAR1, HCFC2, HCN1, HDAC9, HDGFL3, HDHD2, HECTD1, HECTD4, HELZ, HEMK2, HERC2, HERPUD2, HEXIM1, HIPK1, HMGXB4, HMX2, HNRNPA0, HNRNPA1, HOMER1, HOOK1, HOPX, HOXA4, HOXA5, HOXD3, HS3ST1, HS6ST2, HSP90B1, HSPD1, HSPE1-MOB4, HYCC2, IARS1, IBSP, IDI1, IDO1, IGF1R, IGSF11, IKZF1, IKZF5, IL17C, IL36G, IL7, IMMT, ING2, INO80D, INPP5A, INPP5B, INSL3, INTS14, INTS2, INTS6L, IRAK1BP1, IRF2BP2, IRF4, IRS1, ISL1, ITGAV, ITPRID2, JADE1, JADE3, JAG2, JAK1, JAKMIP1, JMY, KAT2B, KBTBD2, KBTBD6, KBTBD8, KCMF1, KCNA2, KCNMB2, KCNQ3, KCNT2, KCTD7, KCTD8, KDM2A, KDM5A, KDM6A, KDM7A, KHDRBS1, KHDRBS2, KIAA0753, KIAA1143, KIAA1671, KIF13A, KIF3B, KIF5B, KIFAP3, KIT, KITLG, KLC1, KLF11, KLF15, KLF6, KLF7, KLHDC1, KLHL23, KLHL24, KLHL3, KLHL4, KLHL9, KRAS, KRIT1, KRT2, KRTAP24-1, L2HGDH, LAMB4, LAMP2, LARP1B, LATS2, LCOR, LDLRAD3, LEMD3, LEPR, LGALS3, LGI1, LGI2, LGR5, LHFPL3, LHX6, LIFR, LILRA4, LIMK1, LIN28B, LIN54, LIPA, LIX1L, LNPK, LPAR1, LPCAT2, LRP2, LRP4, LRP8, LRRC34, LRRC59, LRRIQ1, LRRIQ4, LRRK2, LRRTM2, LRRTM4, LSAMP, LSM5, LTBP1, LY6G5C, LYAR, LYPD6, LZTFL1, MACC1, MACF1, MACO1, MAGEA2, MAGEA2B, MAGEB16, MAML2, MAP1LC3B, MAP3K1, MAP3K15, MAPK9, MARCKS, MAX, MBIP, MBL2, MBNL2, MBNL3, MCM6, MCPH1, MCU, MCUR1, MECP2, MEF2C, MEGF11, MELK, MERTK, METAP1, METTL9, MEX3B, MEX3C, MFSD6, MGAM, MGAT4A, MICAL3, MID2, MIER3, MIPOL1, MLLT3, MMS22L, MOB4, MOSPD1, MPDZ, MRI1, MRS2, MSL1, MTMR9, MTPAP, MTUS1, MTX3, MXD1, MYO9B, MYOCD, MYRIP, MYT1L, N4BP2L1, NAA16, NAB1, NANP, NAP1L2, NAP1L3, NAPEPLD, NCAM2, NCKAP1, NDFIP2, NDUFAF4, NECAB1, NECTIN1, NET1, NETO1, NEUROD4, NHLRC1, NHLRC2, NHS, NIN, NIPA1, NIPSNAP2, NKIRAS1, NKX3-2, NLK, NMUR1, NOVA1, NPAS2, NPAS3, NR1D2, NR1H4, NR2C2, NR3C1, NRBF2, NRDE2, NREP, NRK, NRSN1, NSG1, NTNG1, NUBPL, NUCKS1, NUDT19, NUFIP2, NUP62CL, NUS1, NXPH2, OFD1, OLIG2, ONECUT2, OPRM1, OR11A1, ORC3, OSBPL11, OSTM1, OTULINL, OXR1, P2RX7, PABPC5, PAFAH1B1, PAFAH1B2, PAIP1, PALMD, PAM, PAN3, PANK3, PANX1, PATJ, PAX4, PAX5, PAXBP1, PCBP1, PCDH10, PCDH11X, PCDH18, PCDH20, PCDH7, PCDH8, PCDHB13, PCDHB16, PCDHB4, PCDHB7, PCF11, PCK1, PCMT1, PCMTD2, PCNX4, PCSK2, PCSK5, PDE10A, PDE3B, PDGFD, PDGFRA, PDGFRL, PDIK1L, PDLIM5, PDPK1, PDS5A, PDZD8, PEAK1, PEX12, PEX5, PFAS, PGAP1, PGM2L1, PGS1, PHC3, PHF12, PHF13, PHF14, PHIP, PHLDA1, PHOSPHO2-KLHL23, PI15, PIBF1, PIK3C2G, PIK3CA, PIK3CB, PIK3R1, PITPNB, PITPNC1, PITPNM3, PJA2, PKD2, PKN2, PKP1, PLAC1, PLAG1, PLCB4, PLCXD1, PLEKHA1, PLEKHA8, PLK4, PLPP5, PLS1, PLXNA1, PM20D2, PNPT1, PNRC1, POC1B-GALNT4, POLK, POLR2F, POLR2M, POU2F3, PPAT, PPFIA2, PPIL6, PPM1A, PPM1D, PPM1H, PPM1K, PPP1R1C, PPP1R8, PPP4R2, PPP4R3A, PREX2, PRKAA2, PRKAR1A, PRKAR2B, PRKCB, PRKCE, PRLR, PROX1, PRPF39, PSD3, PSIP1, PSME3, PSME4, PTCH1, PTEN, PTGDR, PTGFR, PTPN14, PTPN4, PTPN9, PTPRM, PTPRR, PUM1, PUM2, PURA, PUS10, PWWP2A, PXMP4, QKI, R3HDM1, RAB31, RAB3B, RAB6B, RAB9A, RAD1, RAD54L2, RALBP1, RALGAPA1, RANBP6, RANBP9, RAP1B, RAP2C, RAPGEF4, RAPH1, RASA1, RASAL2, RASGRP1, RASSF3, RBAK, RBFOX1, RBM12, RBM25, RBM27, RBM41, RBM47, RBMS1, RBMS3, RBP3, RBPJ, RC3H1, RCHY1, RELL1, REST, RETREG1, REV3L, RFFL, RFX3, RGS4, RHOA, RIC1, RIC8A, RICTOR, RIMKLB, RIN2, RLN2, RMC1, RMND5A, RNASE4, RNF145, RNF180, RNF216, RNF32, RNF34, RNF44, RNLS, RNMT, ROBO2, RORA, RORB, RPAIN, RPEL1, RPGR, RPL22, RPN2, RPRD1B, RPS6KA3, RRN3, RTF1, RTKN2, RUNDC3B, RUNX1T1, RUNX2, SAFB, SAMD4A, SAP30L, SART3, SAT1, SBF2, SCAF11, SCAF8, SCAMP1, SCG2, SDAD1, SDC2, SEC24A, SEC62, SECISBP2L, SEL1L, SEM1, SEMA3C, SEMA6D, SEPTIN8, SERP1, SERPINB8, SERTAD2, SESN3, SESTD1, SEZ6L, SEZ6L2, SFRP1, SGIP1, SGK2, SGMS2, SGSM2, SGTB, SH3GL3, SH3KBP1, SHC3, SHISA9, SHPRH, SIK3, SIRT5, SKP1, SLA, SLC16A7, SLC19A3, SLC22A15, SLC23A2, SLC25A46, SLC25A53, SLC26A7, SLC2A2, SLC30A5, SLC35E2B, SLC35F3, SLC35G1, SLC44A1, SLC44A5, SLC45A2, SLC4A10, SLC5A1, SLC5A3, SLC5A9, SLC6A1, SLC6A19, SLC8A1, SLC9A6, SLF2, SLITRK4, SLITRK5, SMAD2, SMAD7, SMAD9, SMAP2, SMARCA1, SMC6, SMCHD1, SMIM19, SMNDC1, SNAP23, SNAP91, SNRPD1, SNTB2, SNX13, SNX25, SNX3, SNX4, SOCS6, SON, SORL1, SORT1, SOS1, SOWAHC, SOX14, SOX21, SP4, SPIN1, SREK1IP1, SRGAP2, SRGAP3, SRP68, SRRM1, SRSF1, SRSF7, SSBP2, ST14, ST6GAL2, ST8SIA3, ST8SIA4, STARD3NL, STC2, STEAP2, STEAP3, STEAP4, STK17A, STK3, STK32A, STK35, STRBP, STUB1, STX16, STX18, STX2, STXBP3, STXBP5, STYK1, SV2A, SV2C, SVEP1, SYBU, SYNE3, SYNJ1, SYT1, SYT4, SYTL2, SYTL4, TAF1, TAF4B, TAF8, TANC2, TASOR, TATDN3, TBC1D12, TBC1D22B, TBC1D4, TBK1, TBL1X, TBL1XR1, TCAIM, TCOF1, TCP11L2, TDRD5, TEAD1, TENT4B, TENT5A, TFAP2A, TFAP2B, TFB1M, TGFB2, TGFBR3, THBS2, THNSL1, THSD7A, THUMPD2, TIAM1, TIMM10, TLCD5, TLR5, TLR6, TLX1, TM9SF3, TMCC1, TMCC3, TMCO1, TMED10, TMED7, TMEM106B, TMEM108, TMEM167B, TMEM178B, TMEM18, TMEM196, TMEM218, TMEM236, TMEM237, TMEM26, TMEM39A, TMEM50A, TMEM64, TMEM87B, TMPRSS12, TMPRSS15, TMX1, TNFRSF19, TNN, TNPO1, TNPO3, TNRC6B, TNRC6C, TNS1, TOP1, TOPORS, TOX, TOX3, TP53BP1, TPP2, TPRX1, TRA2B, TRAK2, TRDN, TRH, TRIM33, TRIM34, TRIM6-TRIM34, TRIO, TRIQK, TRMT1L, TSC22D1, TSC22D2, TSHZ1, TSHZ2, TSHZ3, TSPAN14, TTC3, TTC8, TVP23C-CDRT4, TXK, TXLNG, TXNDC5, U2SURP, UBA6, UBE2D2, UBE2K, UBE2Q1, UBE3A, UBL3, UBN2, UBQLN2, UBR1, UBR5, UBTD2, UBTF, UBXN7, UCK2, UFM1, ULK2, UNC5C, UNK, UNKL, UPF3A, URB2, USP15, USP28, USP3, USP33, USP53, USP9X, USPL1, UTY, VAMP2, VAMP4, VANGL1, VAPB, VAV3, VAX1, VEPH1, VGLL3, VGLL4, VIP, VKORC1L1, VPS35, VSNL1, VSTM2A, WAC, WBP1L, WDR17, WDR26, WDR3, WDR43, WDR47, WDR5B, WDR76, WNK3, WNT1, WNT16, WRNIP1, WT1, WWC2, XIRP2, XPO4, XPO7, XRN1, YEATS2, YEATS4, YES1, YRDC, YTHDC2, YWHAB, YWHAE, YWHAQ, ZBTB14, ZBTB20, ZBTB24, ZBTB41, ZBTB5, ZC3H12B, ZC3H12C, ZC3H6, ZCCHC24, ZDHHC17, ZDHHC21, ZDHHC9, ZEB1, ZFAND5, ZFHX3, ZFP1, ZFP30, ZFP36L1, ZFP37, ZFY, ZFYVE1, ZIC5, ZKSCAN8, ZMAT4, ZMIZ1, ZMYND8, ZNF107, ZNF200, ZNF207, ZNF215, ZNF225, ZNF230, ZNF248, ZNF25, ZNF254, ZNF274, ZNF281, ZNF300, ZNF326, ZNF334, ZNF367, ZNF385B, ZNF415, ZNF432, ZNF493, ZNF512, ZNF518B, ZNF519, ZNF567, ZNF597, ZNF623, ZNF644, ZNF670, ZNF674, ZNF678, ZNF680, ZNF681, ZNF69, ZNF706, ZNF711, ZNF829, ZNF91, ZSCAN20, ZSWIM5, ZSWIM6, ZXDB, ZYG11B
